Paper: PMC8616957
Source: Rummagene, which extracts columns of genes from supplementary tables. Genes are given as human symbols even where the study used another organism, and not in the table's order.

Column: 41467_2021_27270_MOESM4_ESM.xlsx-Sheet1-Supplementary_Data_1_Differentially_expressed_genes_FDR_0_05_edgeR_exact_test_in_MLL-AF4_infant-ALL_vs_MLL-AF4_childhood-ALL
Caption: dataset23, we carried out differential gene expression analysis between all MLL-AF4 infant-ALL (n = **1**)  Supplementary Data 1
Genes (587): ZMAT3 C9orf72 CLSTN2 GAD1 PLAG1 COL19A1 ST3GAL6 RECK RMDN2 ZNF556 CEBPG RNASEH2A CHTF18 SMYD3 CBX5 FKBP10 CD69 IMPG1 PRICKLE2 MRC2 HUNK CEP128 FABP5 HMGCS1 SMOC1 CCDC149 CEP55 EIF4E3 KNDC1 C5orf34 BLM CKS1B HRK RPS3 SPAG16 C1RL CDH23 ANKRD55 SLC39A8 SGK1 RTKN2 PTPRK BRI3BP RACGAP1 S100A16 ITPR3 MAML2 SKIDA1 GRIP1 NCR3LG1 RGS10 TROAP KHDRBS3 CRACR2B SARM1 VAT1 MCF2L2 IL27RA TBC1D9 PHF19 SUDS3 EFEMP1 RAB6C REEP2 GOLGA8R CDK20 TMEM64 LMTK3 ACRV1 SCN8A PTPRF TMEM100 PURG RPL29 RECQL4 KIF22 SGIP1 OGN IQGAP3 ALS2CL MYO6 TGM2 PPM1E TIMELESS ADCY9 KCNIP3 CD1D NIPA1 CENPI HS3ST1 CIT LCP2 NEIL3 ZBP1 SULF2 DPPA4 EID3 SLC30A3 KLHL25 TRIB3 SMC2 ILDR2 TIAM1 FLNC TP73 SDC1 TFR2 MYRIP GOLGA8J COL7A1 ECE1 LHX3 DENND1A PROK2 RORB RND2 SLFN13 TSHZ2 MID1 ACBD7 NLGN4X KLRK1 PARPBP FHOD3 ST8SIA5 DDO FN3KRP WWTR1 GALNTL6 CENPL P3H4 NMUR1 AKAP12 POMGNT2 RRAGD CPAP BCL6B ETNK2 CKAP5 GCLM GALNT12 C1orf198 GJC1 STAG3 OXER1 SLITRK6 INSM1 AMZ1 PLCXD1 TMEM65 OLIG1 MFNG TMT1B TBX1 AGTPBP1 AKR1C1 ZNF134 TGFA ANKS6 SCT PEAR1 ZNF721 BRSK1 PARVB TBC1D3E CCDC141 CELF5 ORC6 SPAG1 ATP1A3 WDR62 PIM3 TRO GABRD HOXB3 TMEM154 YBX3 MYLK2 KIF21A SBK1 GNG11 ZMYND8 MYL9 ANXA2R CD7 MAN1A1 WWC3 TPRG1 RPS7 AIG1 RPL18 RGMA RAB11FIP5 PLEKHG4 CREB3L3 ZNF215 LPAR1 WSB2 BGN GCLC PRKAR2B RPL22 NMT2 TUBA1B CDH4 ANKRD6 SHROOM1 RGP1 DNASE2 RAB39B FIRRM L3MBTL4 WDR27 DBH FUOM TRAIP RFC5 GADD45G TSPAN7 SDSL TCFL5 SRC GREB1 SH2D4A ZNF555 SMPD4 IGF2BP1 ZNF354C NFATC4 HES6 BMPR1A CD4 BTNL9 SP3 HMGA2 DAPK1 CDK5RAP2 FKBP6 CPS1 ITGB8 PTH2R PPP2R5C LAMB2 STAR BAG3 KCNJ16 SPINT1 CHPF BNC2 MDK CASZ1 KIAA1549 RTN2 MEX3D XRCC1 PALLD VPS35 NFIB STAP1 GOLGA8M PPP1R3B ZNF462 LRP11 DPH1 JMY RXFP1 PRL SPEG NAT16 DPEP1 PRR29 AK4 SHANK3 ZFAND1 SASS6 PAWR P2RX7 ZNF853 SHANK1 PSMC3IP NEGR1 OPHN1 EHD3 GTF3C5 LPCAT1 CAPS2 BMP6 SLC1A4 IGF1R SKA1 CERCAM ADGRB2 MAST1 GSAP PYGO1 CDCA5 TMIGD2 GAB1 ZDHHC21 NUF2 ARNT2 BRCA1 ARHGAP20 PREX1 CDC25B CEBPD ZGRF1 CBR3 CD244 CHST3 LGR5 ARHGAP11A MTMR11 ZNF519 TRIM72 SOCS7 SYN1 ZNF850 CLSTN1 ICAM2 ATF5 BARD1 KLF8 PIAS4 RIF1 COPZ2 CCSAP CDK2 DACT1 BMP3 NUCB2 ZBTB8A DYNLT3 PTPRB TTC9 PGBD1 DESI2 RPA1 BTBD6 ANKRD27 THEM6 FSD1 CPVL FMNL1 CHD5 TFAP2C ADD2 ZNF367 CEP72 RAB21 EXPH5 CCDC15 DACT3 HLTF TIGD3 DAGLA CAMK2N2 CLEC4E ANLN SLC41A2 KCNN1 MPEG1 PLK4 HS3ST4 SLC12A4 LARP6 NEDD1 VANGL1 DDIAS SLAIN1 OVCH2 ASIC1 PMEPA1 LTBP2 ARHGAP32 KCNMB2 USP51 PARD3B CCDC74A ADAMTS9 ZDHHC9 PTPRR RPL35 APOBEC3B MYO18B CEP250 IL1R2 GPR19 NPDC1 SEC11C ARHGAP23 RSRC1 CACNB1 GOLGA8T INCENP BPGM SPPL3 CFAP61 ARFGAP3 CAPG CYB5R2 PHLDB2 DTX4 USP49 ZNF714 EPB41L1 HOXB4 GOLGA8N NLRC5 CD52 IRX1 CCND2 TM6SF1 BEND4 NEURL1B SLC7A3 ACSF2 PIK3IP1 HDIP1 ZNF384 ARHGAP31 FAM222A DENND5B TMEM38B SLC34A2 PPP1R9A KIF17 WFS1 AADAT GOLGA8F ZFP92 NOS3 CITED4 ZNF521 CR2 FBN3 ZFP36 GPR18 NR2F6 MYH10 TENM1 RAD9B XKR5 HYI SPSB1 GCSAM NYNRIN TGFB2 MATCAP2 PARD6B CLDN5 INSIG1 C19orf38 NCAPH2 TPO RDM1 PAK4 SPTLC3 GOLGA8O ACBD3 SMC1B PPM1F CENPN PIEZO2 FEZ1 C19orf81 COL6A3 SLC25A37 ZEB1 IRAG1 ACOT11 SYCE2 TONSL SARDH HHIP CHST6 SHCBP1 GPT2 KIF18B STK39 GOLGA8K BCAR3 MSI2 ISG20 GOLGA8S SPAG5 NRSN2 NPAS1 CCDC81 TMEM116 FAM171A2 KIF18A GNB1L PODXL CABLES2 KLHL13 CCDC150 ZNF827 ENAH ENPP1 QPRT TOX2 CKAP4 SERTAD2 ACAT2 PLXNA2 KLHL34 GPR162 APP NEMP2 NEMP1 SLC30A4 ECT2 SLC6A6 TNNT3 GPR27 CD34 DPY19L1 DCLK2 SYNM KYNU SKA2 MXI1 PTH1R DNAH10 PRSS21 RPL7A EPM2A CYGB TRIM37 CEP112 MMRN1 PSD RNFT2 PDGFD ELK3 KLF11 DPH6 RGL1 STK3 HAAO NAALADL1 GGT7 MTSS1 MAP3K9 PELI3 GEM CHRNA3 ZNF488 SCCPDH ROBO1 HDX MYLK3 RPL37 KLRG2 ZNF416 CEP85 HIRIP3 GRK5 ARMCX2 NCF2 SCARF1 RASL10B NUP210 NEK6 PNMA1 EGLN3 CEP131 ATL3 NR5A2 JPH2 NID1 IL13RA1 ZBTB16 CELSR2 LCAT SHOX2 INPP5J ZNF530 HBG2 GOLGA8H ATP6V0A2 ST14 THBS1 LIPC SALL2 LMCD1
